Paper: PMC10882657
Gene lists read by software from the paper's tables and supplementary files (Rummagene). Names were converted to human gene symbols, whatever the organism studied; row order is not kept.

Column: ao3c08320_si_001.pdf-0-Symbol
Genes (20): NCOA2, PPARD, SCN5A, AR, CAMKMT, PRSS1, DPP4, F7, GSK3B, ESR1, PPARG, ESR2, MAPK14, NOS2, KDR, PTGS2, PTGS1, HSP90AB1, CCNA2, CDK2

Column: ao3c08320_si_001.pdf-1-CAMKMT
Genes (26): NCOA1, CHEK1, PTGS1, CDK2, GRIA2, PTGS2, GSK3B, ACHE, AKR1B1, NR3C2, GABRA1, PPARD, PGR, F7, MAPK14, AR, PRSS1, NOS2, OLR1, PYGM, HSP90AB1, RELA, DPP4, NCF1, MAOB, NCOA2

Column: ao3c08320_si_001.pdf-2-CAMKMT
Genes (20): DPP4, PRSS1, CDK2, ACHE, PGR, CHRM2, NCOA2, PTGS2, HSP90AB1, PPARG, CAMKMT, RELA, CHRM1, AR, GABRA1, PTGS1, NOS2, F7, SLC6A2, ADRA1B

Column: ao3c08320_si_001.pdf-3-IKBKB
Genes (29): VCAM1, BCL2, PPARG, AKT1, TNFAIP6, CASP3, INSRR, HMOX1, JUN, CYP1B1, AHSA1, MMP1, STAT1, CYP1A1, AHR, CDK1, GSTP1, SLC2A4, CYP3A4, MAPK8, ALOX5, HAS2, CYP1A2, SELE, NR1I3, BAX, NR1I2, PSMD3, ICAM1

Column: ao3c08320_si_001.pdf-4-DIO1
Genes (28): LTA4H, RXRA, SLPI, NCOA1, AKR1B1, NR3C2, CTRB1, MAOA, PTGS2, PPP3CA, ADH1C, MAOB, ADRA2A, ADRB2, SLC6A2, CHRM1, GSTM2, NCOA2, AKR1C3, PLAU, PGR, ADRB1, SCN5A, CHRM3, ADRA1A, SLC6A3, PTGS1, GSTM1

Column: ao3c08320_si_001.pdf-5-CHRM2
Genes (20): CAMKMT, GSK3B, SCN5A, AR, ESR2, ADRA1B, F7, NOS2, NCOA2, PRSS1, GABRA1, KCNH2, CDK2, DPP4, PPARG, MAPK14, HSP90AB1, PTGS2, ESR1, NCOA1

Column: ao3c08320_si_001.pdf-6-CHEK1
Genes (27): VEGFA, HSP90AB1, DPP4, TP53, PRSS1, MAPK1, NCOA2, MMP9, JUN, MMP2, CASP9, AR, RB1, PTGS2, IL10RA, IL6R, CAMKMT, BCL2L1, AKT1, TNFAIP6, RELA, PTGS1, CCND1, CASP3, CDK4, EGFR, CDKN1A

Column: ao3c08320_si_001.pdf-7-NFKBIA
Genes (29): PPARG, PTGES, SLC2A4, IL2RA, BIRC5, NUF2, HMOX1, ADCY2, ERBB2, MMP1, MCL1, PCNA, ICAM1, INSRR, NOS2, IL4, IFNG, XIAP, GSTP1, CASP7, TYR, PTGS1, CD40LG, APP, CCNB1, MDM2, MET, TOP1, TOP2A

Column: ao3c08320_si_001.pdf-8-SCN5A
Genes (19): PRSS1, NCOA1, CDK2, PPARG, DPEP1, AR, MAPK14, CAMKMT, NOS2, PYGM, ESR1, PTGS1, GSK3B, HSP90AB1, SCN5A, NCOA2, DPP4, F7, PTGS2

Column: ao3c08320_si_001.pdf-9-CCNA2
Genes (9): F7, KCNH2, AR, NCOA2, PTGS2, PRSS1, DPP4, NOS2, SCN5A

Column: ao3c08320_si_001.pdf-11-DPP4
Genes (15): CYP3A4, DPEP1, CDK2, SOD2, HIF1A, GSK3B, HSP90AB1, RELA, VEGFA, TDP1, NR1I2, ABCB1, CDK4, MAPK14, CCNA2

Column: ao3c08320_si_001.pdf-12-GSTP1
Genes (28): AKT1, VEGFA, RELA, PPARG, NCOA2, MAOB, PTGS1, GSTA1, PTGS2, SCN5A, HSP90AB1, VEGFC, KCNH2, NR1I3, F7, EGFR, PRSS1, DPP4, CYP2B6, ACHE, CCND1, ADRB2, PRDX4, RXRA, AR, GABRA1, MMP3, AKR1B1

Column: ao3c08320_si_001.pdf-13-BCL2
Genes (29): CDKN1A, CASP9, SOD1, AHSA1, BCL2L1, BAX, TNFAIP6, MMP9, POR, RAF1, MMP2, CASP8, EGF, NFKBIA, TOP1, TP53, CASP3, IL6R, PLAU, JUN, RB1, ELK1, PRKCA, IL10RA, MAPK1, MMP1, FOS, ODC1, EIF6

Column: ao3c08320_si_001.pdf-14-HIF1A
Genes (29): HMOX1, SULT1E1, STAT1, CCL2, PPARG, GJA1, ICAM1, BIRC5, CYP1A1, CDK1, IL1B, HSPB1, CAV1, ACACA, VCAM1, RUNX1T1, CYP1A2, PRKCB, DUOX2, HSPA5, NOS3, CYP3A4, PTGER3, CXCL8, SELE, ERBB2, MYC, IL2RA, F3

Column: ao3c08320_si_001.pdf-15-NR1I2
Genes (29): SERPINE1, TOP2A, ABCG2, GSTP1, MPO, CYP1B1, HAS2, CLDN4, NR1I3, PARP1, COL3A1, AHR, NCF1, ALOX5, DCAF5, IL1A, PLAT, COL1A1, NFE2L2, CHEK2, INSRR, CXCL2, CCNB1, CXCL11, SLC2A4, NQO1, IFNG, THBD, PSMD3

Column: ao3c08320_si_001.pdf-16-PPARA
Genes (24): CTSD, CHUK, E2F2, PCOLCE, PON1, E2F1, HK2, PPARD, ERBB3, RASSF1, RASA1, RUNX2, DIO1, CD40LG, HSF1, IGFBP3, SPP1, CXCL10, IRF1, IGF2, GSTM2, GSTM1, NPEPPS, ACP3

Column: ao3c08320_si_001.pdf-17-Common_genetic
Genes (28): ADRB2, AKR1C3, AR, BIRC5, AKT1, ABCG2, APP, CAV1, BCL2L1, CCNA2, CDKN1A, AKR1B1, ACACA, CCNB1, CASP8, CASP9, ALOX5, CDK2, AHSA1, BAX, ABCB1, CASP7, CD40LG, CCND1, CASP3, AHR, CDK4, CDK1

Column: ao3c08320_si_001.pdf-18-CHEK1
Genes (29): FOS, GSK3B, GJA1, E2F2, CHUK, DPP4, CXCL8, COL3A1, GSTM1, E2F1, CTSD, ESR1, EIF6, CYP2B6, EGF, ESR2, ELK1, CYP1B1, CHEK2, CXCL2, CXCL10, CYP3A4, ERBB3, CYP1A2, CYP1A1, COL1A1, F3, EGFR, ERBB2

Column: ao3c08320_si_001.pdf-19-GSTP1
Genes (29): IL1B, HIF1A, HSP90AB1, ICAM1, MET, IKBKB, IFNG, MCL1, IGFBP3, MAPK8, HSF1, HMOX1, KDR, HSPA5, IL4, MDM2, IL6R, MAPK14, IGF2, HK2, HAS2, JUN, IRF1, MAOA, MMP1, KCNH2, MMP2, MMP3, MAPK1

Column: ao3c08320_si_001.pdf-20-MMP9
Genes (29): NFE2L2, PRKCA, PTGER3, PRSS1, PPARD, NFKBIA, MYC, NCOA1, PCOLCE, ODC1, PLAT, NR3C2, PPARA, NR1I3, NPEPPS, NOS2, NQO1, NOS3, PPARG, POR, PLAU, PCNA, NCOA2, PARP1, PON1, NR1I2, PRKCB, PGR, MPO

Column: ao3c08320_si_001.pdf-21-PTGES
Genes (29): TNFAIP6, RELA, RAF1, SLC2A4, STAT1, VEGFA, SERPINE1, RASSF1, RXRA, RUNX1T1, RB1, TYR, SPP1, VCAM1, SCN5A, TOP1, SOD1, SOD2, PTGS2, SLC6A2, RASA1, SELE, PTGS1, VEGFC, TOP2A, SULT1E1, TP53, SLPI, THBD

Column: ao3c08320_si_001.pdf-22-Node2
Genes (19): KDR, MAPK14, NOS2, ESR1, HSP90AB1, CDK2, PPARD, CCNA2, AR, ESR2, PRSS1, DPP4, PTGS2, NCOA2, CHEK1, PTGS1, GSK3B, SCN5A, PPARG

Column: ao3c08320_si_001.pdf-23-AKR1B1
Genes (16): PTGS1, GSK3B, NR3C2, NCOA2, HSP90AB1, PGR, CHEK1, PTGS2, PRSS1, MAPK14, NOS2, NCOA1, AR, DPP4, CDK2, RELA

Column: ao3c08320_si_001.pdf-24-PPARG
Genes (29): PPARG, CYP1B1, VCAM1, CYP1A2, RELA, HSP90AB1, MAPK8, DPP4, HMOX1, MMP1, PGR, CYP1A1, CASP3, STAT1, BAX, AHSA1, PRSS1, TNFAIP6, CDK1, NCOA2, SELE, ICAM1, SLC6A2, JUN, CYP3A4, PTGS2, IKBKB, NR1I2, AKT1

Column: ao3c08320_si_001.pdf-25-ALOX5
Genes (27): HAS2, SLC6A2, SLC2A4, RXRA, HSP90AB1, NCOA2, AR, NCOA1, NR1I3, AKR1B1, NR3C2, PRSS1, DPP4, ADRB2, ESR2, SCN5A, GSTP1, MAOA, PTGS2, NOS2, PTGS1, PGR, PLAU, SLPI, AKR1C3, GSTM1, AHR

Column: ao3c08320_si_001.pdf-26-NCOA2
Genes (23): MAPK14, KCNH2, DPP4, GSK3B, CHEK1, ESR2, NOS2, HSP90AB1, ESR1, RELA, PTGS2, SCN5A, CCND1, AKT1, NCOA1, PTGS1, VEGFA, EGFR, PRSS1, NCOA2, CDK2, PPARG, AR

Column: ao3c08320_si_001.pdf-27-BCL2L1
Genes (29): MMP2, MCL1, CASP3, NFKBIA, MDM2, RB1, TOP1, IL4, IL6R, ERBB2, MMP1, PCNA, JUN, CDKN1A, MAPK1, MMP9, BIRC5, APP, CASP7, CASP9, TYR, TNFAIP6, CCNB1, HMOX1, ICAM1, PPARG, TP53, IFNG, CDK4

Column: ao3c08320_si_001.pdf-28-TOP2A
Genes (18): HSP90AB1, NCOA2, NCOA1, ESR1, GSTP1, NOS2, SCN5A, AR, CD40LG, PTGES, DPP4, SLC2A4, PRSS1, PTGS1, PTGS2, XIAP, PPARG, MET

Column: ao3c08320_si_001.pdf-29-MAPK14
Genes (15): DPP4, PTGS2, HSP90AB1, PPARG, PTGS1, GSK3B, ESR1, NCOA2, SCN5A, CCNA2, CDK2, KCNH2, PRSS1, NOS2, AR

Column: ao3c08320_si_001.pdf-30-MAPK14
Genes (28): PTGS1, KCNH2, ADRB2, PRSS1, PPARG, PTGS2, HSP90AB1, SOD2, CCNA2, NCOA2, CDK4, DPP4, GSK3B, AR, AKR1B1, MMP3, ABCB1, SCN5A, CDK2, CYP3A4, VEGFC, HIF1A, GSTP1, NR1I3, RELA, NR1I2, CYP2B6, VEGFA

Column: ao3c08320_si_001.pdf-31-RXRA
Genes (29): MAPK1, NFKBIA, IL6R, TP53, ODC1, CASP3, CASP8, BAX, MMP9, CCND1, BCL2L1, JUN, EGF, VEGFA, TOP1, POR, MMP2, AHSA1, FOS, PLAU, AKT1, EIF6, ELK1, RB1, CDKN1A, RELA, TNFAIP6, EGFR, CASP9

Column: ao3c08320_si_001.pdf-32-RAF1
Genes (29): SULT1E1, GJA1, HMOX1, NOS3, IL1B, PRKCA, CYP1A1, SOD1, ERBB2, ICAM1, CYP3A4, MYC, HIF1A, CYP1A2, VCAM1, HSPA5, CDK1, ACACA, F3, PPARG, CAV1, RUNX1T1, STAT1, MMP1, CXCL8, PTGER3, SELE, PRKCB, BIRC5

Column: ao3c08320_si_001.pdf-33-NR1I2
Genes (29): MPO, RASSF1, CXCL2, SPP1, GSTP1, TOP2A, IFNG, CYP1B1, CXCL10, SERPINE1, PPARD, COL1A1, PLAT, NR1I3, PARP1, CHEK2, THBD, PPARA, CCNB1, NQO1, ABCG2, HSF1, COL3A1, NFE2L2, ALOX5, AHR, HAS2, CHUK, SLC2A4

Column: ao3c08320_si_001.pdf-34-E2F1
Genes (13): RASA1, GSTM1, PCOLCE, PON1, E2F2, HK2, NPEPPS, CD40LG, CTSD, IGFBP3, ERBB3, IRF1, IGF2

Column: ao3c08320_si_001.pdf-224-PRKCA
Genes (21): SCN5A, IL1B, HSPA5, RB1, AR, EGF, PRKCA, IFNG, VEGFA, IL4, AKT1, APP, PPARG, AKR1C3, CAV1, MAOA, PRKCB, SOD1, E2F1, PPARA, HIF1A

Column: ao3c08320_si_001.pdf-225-E2F1
Genes (19): PPARD, VEGFA, ABCB1, GSK3B, HSPA5, GSTP1, HIF1A, IFNG, SCN5A, IL4, MYC, EGF, IL6R, GJA1, APP, XIAP, STAT1, HSF1, AKR1B1

Column: ao3c08320_si_001.pdf-227-MAPK14_E2F1_PRK_CA_AKT1
Genes (21): DPP4, ACACA, PTGS2, FOS, AKT1, SLC2A4, COL1A1, MAPK14, CXCL8, IL1B, ADRB2, MAOA, SCN5A, VEGFA, GJA1, JUN, CYP1B1, TYR, AR, TP53, MAPK1

Column: ao3c08320_si_001.pdf-228-MAPK1
Genes (17): SCN5A, STAT1, GJA1, IL4, PTGS2, IL6R, PCNA, HSF1, AKT1, MAPK1, POR, ICAM1, AKR1B1, AHR, PARP1, NFKBIA, SLC2A4

Column: ao3c08320_si_001.pdf-230-IKBKB_CHUK_REL_A_RAF1
Genes (20): TP53, PTGER3, COL1A1, NOS3, SERPINE1, CASP8, RELA, AKT1, SOD2, ADRB2, HK2, PARP1, IL4, CAV1, HMOX1, SCN5A, RB1, EGFR, CCNB1, CXCL10

Column: ao3c08320_si_001.pdf-231-SLC6A2
Genes (21): HSPA5, KDR, BAX, COL3A1, MAPK1, CDK2, JUN, ALOX5, SLC6A2, VEGFA, IL1B, MET, AKR1B1, ABCB1, AR, EGF, HIF1A, XIAP, PTGER3, GJA1, SCN5A

Column: ao3c08320_si_001.pdf-233-CCNB1_RB1
Genes (18): BAX, MPO, ODC1, APP, EGFR, SULT1E1, AKR1B1, VEGFA, PPARD, PPARA, HSPA5, CHEK1, POR, IL1B, PARP1, DPP4, MAOA, STAT1

Column: ao3c08320_si_001.pdf-234-EGF
Genes (21): AR, SOD2, STAT1, RB1, PPARA, HSPA5, SELE, ABCG2, PPARG, XIAP, EGF, BAX, CAV1, ADRB2, CCNB1, APP, IL4, CHEK1, HIF1A, ICAM1, MET

Column: ao3c08320_si_001.pdf-236-BAX
Genes (22): PTGS2, SCN5A, SPP1, JUN, SOD1, PPARD, HAS2, IL4, MYC, CHEK1, PPARG, NFE2L2, IFNG, CCNB1, EIF6, CASP3, ABCB1, HIF1A, CAV1, MET, AR, TP53

Column: ao3c08320_si_001.pdf-237-APP
Genes (13): PLAT, IFNG, RB1, HK2, VEGFC, PRKCA, CCNB1, AKT1, GJA1, BAX, AKR1B1, DPP4, SOD2

Column: ao3c08320_si_001.pdf-238-PPARD
Genes (22): HIF1A, IL4, IRF1, MYC, PPARA, CHEK1, EGF, PPARG, RELA, CTSD, MDM2, COL1A1, ICAM1, AR, CD40LG, NCOA2, VEGFA, IL1B, CYP1A1, PARP1, BAX, GJA1

Column: ao3c08320_si_001.pdf-239-SPP1
Genes (13): STAT1, PRKCB, IFNG, AKR1B1, IL6R, CASP8, SOD2, GSK3B, HK2, RB1, IL4, AKT1, EIF6

Column: ao3c08320_si_001.pdf-240-CYP1B1_BAX_HIF1_A
Genes (13): CYP1A1, ODC1, MAPK1, IL4, TP53, CHEK2, EGF, POR, IL1B, SOD1, NOS2, PTGS2, GJA1

Column: ao3c08320_si_001.pdf-241-IL1B
Genes (21): CHEK2, NFKBIA, VEGFA, PPARG, CAV1, HAS2, HSF1, IFNG, IL6R, AR, MAPK1, AKT1, ERBB3, MPO, IL4, MET, GSTP1, STAT1, MAPK14, CYP1B1, KDR

Column: ao3c08320_si_001.pdf-242-MAPK1_HSP90AB1
Genes (15): CASP3, IL1B, CXCL10, SOD2, TOP2A, PPARG, TP53, GSTP1, AKR1C3, DPP4, POR, NOS3, NFE2L2, RELA, CHEK2

Column: ao3c08320_si_001.pdf-243-AKR1C3
Genes (16): STAT1, SOD1, AKR1C3, SLC6A2, AKT1, PPARA, HSF1, CHEK2, CAV1, HSPA5, VEGFA, JUN, SLC2A4, KDR, MAPK1, IL4

Column: ao3c08320_si_001.pdf-246-PTGER3
Genes (19): MAPK1, TP53, GSK3B, CHEK2, IFNG, STAT1, RELA, CXCL10, POR, HIF1A, IL1B, KCNH2, PPARA, IL4, ESR1, NFE2L2, CAV1, CCNA2, PCNA

Column: ao3c08320_si_001.pdf-247-MPO_SLPI_SERPIN_E1_NOS2_IL6R
Genes (14): PTGS2, PRKCA, SOD1, CAV1, IFNG, IL1B, MYC, PARP1, BAX, STAT1, DPP4, VEGFA, GSK3B, SPP1

Column: ao3c08320_si_001.pdf-248-STAT1
Genes (16): BCL2L1, ALOX5, NOS3, ADRB2, PTGER3, CAV1, HAS2, MAPK14, HIF1A, IL4, PARP1, IL1B, MMP3, HSP90AB1, IFNG, PCNA

Column: ao3c08320_si_001.pdf-249-IL4
Genes (16): ESR1, VEGFA, ICAM1, PRKCA, CD40LG, ERBB2, HIF1A, SOD1, RB1, HK2, CAV1, TP53, NFE2L2, GJA1, EGF, NCOA1

Column: ao3c08320_si_001.pdf-250-EGFR_RELA
Genes (16): MET, TYR, SULT1E1, ADRB2, SOD2, NFE2L2, HSP90AB1, VEGFA, PRSS1, RB1, IFNG, PARP1, IGFBP3, CAV1, PCNA, IL4

Column: ao3c08320_si_001.pdf-251-PARP1
Genes (22): PPARG, AR, APP, STAT1, MAPK14, MDM2, PTGS2, HSPA5, IL4, IFNG, GJA1, HIF1A, SCN5A, TP53, ODC1, CASP3, TYR, PPARA, EGFR, PCNA, CAV1, NFKBIA

Column: ao3c08320_si_001.pdf-252-GSK3B
Genes (19): IGF2, MDM2, CD40LG, SULT1E1, AR, GSTP1, GJA1, AKT1, BCL2L1, CAV1, ODC1, F3, HK2, TP53, PPARA, ICAM1, COL3A1, HMOX1, HIF1A

Column: ao3c08320_si_001.pdf-253-SULT1E1
Genes (14): BCL2L1, PPARD, SLC6A2, PPARA, TP53, AR, GJA1, ADRB2, PARP1, GSK3B, AKR1B1, HMOX1, MAPK14, HSF1

Column: ao3c08320_si_001.pdf-255-MYC_VEGFA
Genes (21): MDM2, IGF2, BAX, XIAP, DPP4, PCNA, STAT1, IL6R, AKR1B1, RELA, GSK3B, CXCL8, APP, ALOX5, PARP1, CASP8, PRKCA, IL1B, CAV1, HIF1A, RB1

Column: ao3c08320_si_001.pdf-256-POR
Genes (17): CXCL10, MAPK1, POR, CCNB1, MDM2, CAV1, IGF2, IFNG, GJA1, STAT1, PCNA, IL1B, BAX, IRF1, HK2, ADRB2, JUN

Column: ao3c08320_si_001.pdf-257-IL4
Genes (16): GJA1, IGF2, GSK3B, AKR1B1, PARP1, TP53, SOD1, MMP9, HSPA5, MET, VEGFC, VEGFA, EIF6, CXCL10, HAS2, KDR

Column: ao3c08320_si_001.pdf-258-PRKCA
Genes (13): COL1A1, MAPK14, IL4, SOD2, ADRB2, PPARG, F3, HK2, PPARD, PARP1, IL6R, PTGS2, KCNH2

Column: ao3c08320_si_001.pdf-259-ALOX5
Genes (17): HK2, ESR1, EGF, NQO1, GJA1, CAV1, HSP90AB1, KCNH2, SPP1, PRKCA, HSF1, PRKCB, MET, IL4, TP53, IRF1, RELA

Column: ao3c08320_si_001.pdf-260-IL1B
Genes (17): RXRA, SLC6A2, MPO, NPEPPS, SOD1, HIF1A, IFNG, HSP90AB1, PARP1, CAV1, MAOA, MET, PTGS2, ERBB2, HMOX1, MYC, GSK3B

Column: ao3c08320_si_001.pdf-261-IL4
Genes (18): CXCL8, HMOX1, HAS2, ACACA, VEGFA, IL1B, GJA1, GSK3B, CASP3, IL4, CD40LG, SOD1, MPO, HSPA5, PTGS2, BCL2L1, POR, AKT1

Column: ao3c08320_si_001.pdf-262-SPP1
Genes (20): IRF1, COL3A1, HMOX1, RB1, STAT1, GJA1, AKT1, NPEPPS, IL4, GSK3B, SLC2A4, MDM2, MAPK14, TP53, CCNB1, ADRB2, CAV1, IL1B, BCL2L1, SLC6A2

Column: ao3c08320_si_001.pdf-263-SCN5A
Genes (19): TP53, PCNA, AKT1, MAPK1, PTGS2, FOS, SLC6A2, CXCL8, CCNB1, MYC, HSF1, HIF1A, ALOX5, EGFR, MET, CD40LG, CAV1, COL3A1, IFNG

Column: ao3c08320_si_001.pdf-264-GJA1
Genes (16): EIF6, PTGS2, AKT1, IRF1, HSP90AB1, APP, MDM2, VEGFA, PARP1, STAT1, GJA1, AR, SOD1, HMOX1, CCNA2, RELA

Column: ao3c08320_si_001.pdf-265-IL4
Genes (18): ERBB2, MPO, IRF1, APP, CAV1, CDK2, RELA, IFNG, ADRB2, CCNB1, HSPA5, PPARA, VEGFA, GJA1, PARP1, TOP2A, IL4, HSF1

Column: ao3c08320_si_001.pdf-266-VEGFA
Genes (12): POR, CDK2, AR, PCNA, EGFR, MAPK1, PPARA, CYP1B1, HAS2, GJA1, ADRB2, ACACA

Column: ao3c08320_si_001.pdf-267-IKBKB
Genes (22): NOS3, CD40LG, CAV1, VEGFA, PPARD, IFNG, ADRB2, IL4, MAOA, PCNA, PPARG, MET, GSTP1, NFKBIA, BCL2L1, IL1B, AKT1, CCNB1, HSPA5, MAPK1, TYR, STAT1

Column: ao3c08320_si_001.pdf-268-CDK2
Genes (18): JUN, KCNH2, GSK3B, PCNA, KDR, MPO, PTGS2, SLC6A2, CCNB1, MCL1, PGR, EGFR, BAX, ACACA, CAV1, ABCG2, GJA1, HSPA5

Column: ao3c08320_si_001.pdf-269-CCNB1
Genes (19): CHUK, HSP90AB1, ERBB3, AKR1C3, EGF, PTGER3, SOD1, AR, GJA1, HSPA5, VEGFA, NQO1, IL1B, IL4, RELA, HMOX1, MAPK1, CCNB1, IFNG

Column: ao3c08320_si_001.pdf-270-CAV1
Genes (16): VEGFA, HAS2, NOS3, IL4, CCNB1, GJA1, ABCB1, NPEPPS, TYR, COL3A1, PCNA, SLC2A4, IL1B, SOD1, ACACA, PPARD

Column: ao3c08320_si_001.pdf-271-BAX_CXCL10
Genes (18): DPP4, HIF1A, IL4, TP53, PTGS2, SOD1, RXRA, AKT1, KCNH2, AR, ABCB1, GSTP1, RB1, IFNG, VEGFA, IRF1, CCNB1, SOD2

Column: ao3c08320_si_001.pdf-272-PPARA
Genes (19): NOS2, IRF1, MDM2, SLC6A2, CHEK1, IL1B, NFE2L2, MAPK1, CAV1, ERBB3, PPARA, HSP90AB1, APP, AKR1B1, HSPA5, VEGFA, MET, GJA1, HIF1A

Column: ao3c08320_si_001.pdf-273-HSPA5
Genes (13): MAPK1, HMOX1, IFNG, NOS2, CCNB1, ACACA, VEGFC, ADRB2, PRKCA, PCNA, CCNA2, CAV1, MPO

Column: ao3c08320_si_001.pdf-274-APP
Genes (17): HAS2, RELA, TOP2A, AHSA1, ABCB1, TP53, GSK3B, APP, CHUK, EGFR, MPO, PARP1, RXRA, MAPK1, HIF1A, ACACA, IL1B

Column: ao3c08320_si_001.pdf-275-IL4
Genes (16): ESR2, SLPI, TYR, CHEK1, HSP90AB1, IFNG, CAV1, EGFR, GSK3B, IL4, SLC2A4, TOP2A, NOS3, SOD1, HIF1A, RB1

Column: ao3c08320_si_001.pdf-276-RASA1_ICAM1_ME_T
Genes (23): COL3A1, HSPA5, RXRA, JUN, VEGFA, RB1, SLPI, IL6R, IFNG, CAV1, IKBKB, ICAM1, CHEK1, HIF1A, SLC2A4, PRKCA, TOP2A, CCNB1, IL4, PPARG, GJA1, BAX, TP53

Column: ao3c08320_si_001.pdf-277-AKT1
Genes (15): JUN, CAV1, BAX, ADRB2, SOD1, VEGFA, IL6R, CXCL10, EIF6, ACACA, SCN5A, IL1B, NOS2, ERBB2, RB1

Column: ao3c08320_si_001.pdf-278-HMOX1
Genes (17): HIF1A, IL1B, NFE2L2, SPP1, NOS2, CAV1, PCNA, COL3A1, NCOA1, GJA1, SLC6A2, SLC2A4, IFNG, APP, TP53, RASA1, CDK2

Column: ao3c08320_si_001.pdf-279-EIF6
Genes (15): HSP90AB1, GSTP1, CCNB1, RXRA, HIF1A, SERPINE1, ERBB3, APP, MDM2, IFNG, COL3A1, SOD1, CD40LG, MET, GJA1

Column: ao3c08320_si_001.pdf-280-HSP90AB1
Genes (21): PRSS1, EGF, CDK4, BCL2L1, PPARD, VEGFA, CASP3, CASP8, HSP90AB1, TP53, SLPI, MET, NFE2L2, MAPK1, PON1, NOS2, PRKCA, HIF1A, PPARG, SLC6A2, EIF6

Column: ao3c08320_si_001.pdf-281-PPARA
Genes (18): XIAP, ABCB1, MAPK1, EIF6, CASP3, GSK3B, CDK1, JUN, SPP1, MET, PPARG, IL1B, HSF1, TOP2A, PPARD, CCNB1, GJA1, HSPA5

Column: ao3c08320_si_001.pdf-282-CD40LG_IL4
Genes (15): IL1B, CTSD, TP53, PTGER3, RASA1, AR, ICAM1, NPEPPS, ACACA, HSF1, MAPK1, HIF1A, MET, SOD1, EIF6

Column: ao3c08320_si_001.pdf-283-ACACA
Genes (16): IL1B, NFE2L2, ADRB2, PPARG, CAV1, ABCB1, HSPA5, TOP2A, AKT1, HAS2, TP53, BAX, MAPK1, SLC2A4, MET, APP

Column: ao3c08320_si_001.pdf-284-TOP2A
Genes (12): HSPA5, IFNG, EIF6, COL1A1, ADRB2, BAX, IL1B, GSK3B, PPARG, CAV1, PON1, HIF1A

Column: ao3c08320_si_001.pdf-285-AR_TP53_HIF1A
Genes (15): BAX, MET, GSK3B, IL1B, MAPK1, JUN, HSP90AB1, HSF1, ABCB1, CHEK1, TP53, CDK1, APP, GJA1, XIAP

Column: ao3c08320_si_001.pdf-286-MET
Genes (6): SLC2A4, CDK1, EIF6, PPARD, PON1, TP53

Column: ao3c08320_si_001.pdf-294-BIRC5_CCNB1_HSF1
Genes (10): TOP2A, PRKCB, GSK3B, SCN5A, AKR1B1, RB1, DPP4, TYR, CCNB1, HSP90AB1

Column: ao3c08320_si_001.pdf-295-MAPK1_AKR1B1_SOD1_HI_F1A
Genes (12): APP, MPO, DPP4, EIF6, RB1, GJA1, AKR1B1, F3, THBD, BAX, PRKCB, ESR1

Column: ao3c08320_si_001.pdf-296-CAV1
Genes (16): GJA1, PCNA, JUN, SCN5A, PON1, HSP90AB1, APP, SOD1, TP53, SLC6A2, CCNB1, HSF1, CDK2, PTGS2, VCAM1, SLC2A4

Column: ao3c08320_si_001.pdf-298-MAPK14_AR_HIF1A_RAF1
Genes (14): PTGS2, PLAT, APP, SOD1, TP53, HSF1, PLAU, TOP2A, PRKCB, HSP90AB1, CDK2, RB1, GSTM1, EIF6

Column: ao3c08320_si_001.pdf-299-TOP1
Genes (10): GJA1, KCNH2, CAV1, APP, F3, PLAU, CTSD, BCL2L1, TP53, PTGS1

Column: ao3c08320_si_001.pdf-300-APP_DPP4_RASA1
Genes (14): RASA1, HSPA5, AKT1, HIF1A, TOP2A, APP, BCL2L1, MPO, DPP4, VEGFA, BIRC5, SLC6A2, PTGS1, SCN5A

Column: ao3c08320_si_001.pdf-301-SLC2A4_APP
Genes (6): SLC6A2, EIF6, MAPK1, TOP1, HSPA5, BAX

Column: ao3c08320_si_001.pdf-331-NOS3_NOS2
Genes (8): HK2, SLC6A2, MDM2, CASP3, GSK3B, ABCB1, PCNA, MET

Column: ao3c08320_si_001.pdf-332-RELA
Genes (5): PCNA, MDM2, EIF6, KCNH2, RAF1

Column: ao3c08320_si_001.pdf-333-IGFBP3
Genes (9): PCNA, AKT1, JUN, CASP3, ADRB2, IGFBP3, ABCB1, GSK3B, SLC6A2

Column: ao3c08320_si_001.pdf-334-VEGFA
Genes (6): IGF2, SELE, RXRA, IL1B, HSF1, KCNH2

Column: ao3c08320_si_001.pdf-335-CYP2B6
Genes (8): CCND1, MAPK1, PARP1, IGFBP3, HSP90AB1, JUN, SLC6A2, TOP2A

Column: ao3c08320_si_001.pdf-336-MDM2
Genes (6): AKR1C3, GJA1, GSTP1, RXRA, SCN5A, MCL1

Column: ao3c08320_si_001.pdf-337-SLC2A4
Genes (8): SLC6A2, SELE, MCL1, TNFAIP6, KCNH2, SLC2A4, ABCB1, HK2

Column: ao3c08320_si_001.pdf-338-GSK3B
Genes (7): HSP90AB1, SLC2A4, IGF2, SCN5A, NPEPPS, AHSA1, PARP1

Column: ao3c08320_si_001.pdf-339-SLC2A4
Genes (6): AKR1C3, HSPA5, PPARG, NFKBIA, DPP4, NOS3

Column: ao3c08320_si_001.pdf-340-PRKCB
Genes (6): MDM2, IGFBP3, GJA1, PPARG, ABCG2, POR

Column: ao3c08320_si_001.pdf-341-AKR1C3
Genes (5): PPARA, ESR2, AKT1, KCNH2, MAPK14

Column: ao3c08320_si_001.pdf-342-TOP1_HSF1
Genes (6): PCNA, ODC1, EGF, RXRA, SLC2A4, AKR1C3

Column: ao3c08320_si_001.pdf-343-RXRA
Genes (7): BIRC5, SCN5A, AKT1, AHSA1, ESR2, PPARA, SLC6A2

Column: ao3c08320_si_001.pdf-344-PRKCB
Genes (9): ABCB1, PARP1, ADRB2, NFKBIA, PTGES, EIF6, SLC6A2, CAV1, STAT1

Column: ao3c08320_si_001.pdf-345-ODC1
Genes (7): SULT1E1, AKR1C3, NCOA1, GSK3B, CAV1, PARP1, ABCG2

Column: ao3c08320_si_001.pdf-346-MDM2_ACACA
Genes (9): ERBB2, PCNA, HK2, SULT1E1, NCOA1, SLC6A2, SOD2, MDM2, NPEPPS

Column: ao3c08320_si_001.pdf-347-HSP90AB1
Genes (8): NCOA1, ERBB2, EIF6, ADRB2, IGFBP3, KCNH2, GJA1, CAV1

Column: ao3c08320_si_001.pdf-349-SLC6A2
Genes (5): EIF6, TOP2A, KCNH2, NCOA1, HMOX1

Column: ao3c08320_si_001.pdf-350-SLC6A2_SCN5A_KCNH2
Genes (7): PCNA, KCNH2, TP53, EGF, HMOX1, IGF2, AKT1

Column: ao3c08320_si_001.pdf-351-ABCB1
Genes (6): EIF6, HAS2, KCNH2, SLC6A2, IL6R, PON1

Column: ao3c08320_si_001.pdf-353-AKT1
Genes (6): HAS2, SLC6A2, NCOA1, ODC1, EGF, EGFR

Column: ao3c08320_si_001.pdf-354-CAV1
Genes (7): RASA1, NCOA1, PON1, BIRC5, AKT1, CAV1, HSP90AB1

Column: ao3c08320_si_001.pdf-404-CD40LG
Genes (13): IFNG, SLC6A2, ICAM1, HMOX1, HK2, MAOA, ACACA, ADRB2, AKR1B1, PRKCA, EIF6, GJA1, PCNA

Column: ao3c08320_si_001.pdf-406-Protein_name
Genes (28): BCL2L1, CASP3, NFKBIA, VEGFA, CASP8, MAPK1, MAPK8, PPARG, EGFR, ERBB2, RELA, HIF1A, ESR1, MMP2, IL1B, CCND1, ICAM1, MYC, PTGS2, AKT1, FOS, TP53, HMOX1, MMP9, JUN, EGF, MDM2, CXCL8

Column: ao3c08320_si_001.pdf-407-NOS3
Genes (29): XIAP, MMP1, CDK2, CDK4, NFE2L2, MMP3, PPARA, CASP9, KDR, STAT1, RB1, MAPK14, HSPA5, IFNG, MCL1, VCAM1, CDKN1A, AR, GSK3B, PGR, SERPINE1, AHR, PARP1, CAV1, IKBKB, HSP90AB1, CDK1, CCNB1, IL4

Column: ao3c08320_si_001.pdf-408-SPP1
Genes (29): NOS2, IGFBP3, IGF2, PRKCA, E2F1, CXCL10, CHUK, CASP7, APP, ESR2, SELE, SOD2, CYP1A1, BAX, MPO, CD40LG, GSTP1, NQO1, CHEK2, PLAU, CHEK1, BIRC5, ABCB1, CYP3A4, CCNA2, RAF1, COL1A1, ABCG2, MET

Column: ao3c08320_si_001.pdf-409-GJA1
Genes (29): TOP1, VEGFC, E2F2, PLAT, CYP1B1, PRKCB, IRF1, GSTM1, HK2, CTSD, F3, CYP1A2, ALOX5, PCNA, TOP2A, CXCL2, NCOA2, CYP2B6, DPP4, NR1I2, NCOA1, SLC2A4, THBD, PTGS1, AKR1C3, AKR1B1, SOD1, ERBB3, RXRA

Column: ao3c08320_si_001.pdf-410-IL6R
Genes (29): SLC6A2, AHSA1, RASSF1, PTGES, POR, KCNH2, PON1, SULT1E1, ACACA, RUNX1T1, HAS2, NR1I3, NR3C2, PCOLCE, PTGER3, TYR, MAOA, ODC1, RASA1, ELK1, PRSS1, COL3A1, HSF1, SLPI, NPEPPS, ADRB2, TNFAIP6, SCN5A, PPARD

Column: ao3c08320_si_001.pdf-411-Protein_name
Genes (28): NCOA2, PTGS1, PTGS2, ESR1, SCN5A, DPP4, TNFAIP6, CCNA2, PRSS1, AKT1, CDK2, GSTP1, NOS2, AKR1B1, RELA, CASP3, CHEK1, ESR2, MAPK14, AR, JUN, MMP1, HSP90AB1, GSK3B, PPARD, PPARG, NCOA1, PGR

Column: ao3c08320_si_001.pdf-412-HMOX1
Genes (29): NR1I2, NR3C2, SELE, EGFR, RXRA, CYP1A2, CYP1B1, CYP3A4, SLC6A2, CDK1, ALOX5, GSTM1, HAS2, KCNH2, VCAM1, CYP1A1, ICAM1, PLAU, ADRB2, CDKN1A, BAX, VEGFA, AHR, NR1I3, AHSA1, BCL2L1, STAT1, CCND1, SLC2A4

Column: ao3c08320_si_001.pdf-413-CASP9
Genes (29): IL6R, AKR1C3, APP, ERBB2, TP53, RB1, MDM2, CASP7, MCL1, MMP9, TOP2A, HIF1A, CDK4, IKBKB, TOP1, IL4, SLPI, BIRC5, KDR, NFKBIA, MAOA, TYR, MAPK8, IFNG, PCNA, CD40LG, CCNB1, MAPK1, MMP2

Column: ao3c08320_si_001.pdf-414-XIAP
Genes (29): PTGER3, ACACA, PTGES, F3, IL1B, VEGFC, SOD2, ABCB1, POR, PRKCA, CASP8, FOS, CYP2B6, PRKCB, EIF6, RAF1, RUNX1T1, GJA1, CXCL8, SOD1, NOS3, MMP3, MYC, CAV1, ELK1, ODC1, HSPA5, EGF, MET

Column: ao3c08320_si_001.pdf-415-SULT1E1
Genes (29): SERPINE1, MPO, CXCL10, SPP1, IGF2, PARP1, CXCL2, RASSF1, IGFBP3, NQO1, E2F2, PPARA, CHUK, COL3A1, NPEPPS, ERBB3, COL1A1, PLAT, THBD, HSF1, HK2, IRF1, PCOLCE, E2F1, NFE2L2, CHEK2, CTSD, PON1, ABCG2
